Source: Rummagene, which extracts columns of genes from supplementary tables. Genes are given as human symbols even where the study used another organism, and not in the table's order.

Genes (14): BUB1, CCN1, CENPE, EGR1, EMP1, EPHA2, FOXG1, IL2, ITGA4, MKI67, NCAM1, PRDX2, SLC2A3, WTAP
Column: bsr-40-bsr20191953.nxml--Gene
Caption: We further integrate current studies to explore related downstream genes of HOPX (**Table 1**)  The downstream genes of HOPXc-fosc-junAP-1IL-2EPHA2CYR61SLC2A3EMP1PRDX2WTAPSnailEGR-1BUB1MKI67CENPENCAMFOXG1ITGA4RasKlf4

Paper: PMC6997107
